Paper: PMC3293997
Gene lists read by software from the paper's tables and supplementary files (Rummagene). Names were converted to human gene symbols, whatever the organism studied; row order is not kept.

Column: v1.xml-Table_1-Gene; v2.xml-Table_1-Unnamed_0
Genes (10): ALOX15 ALOX5 CCL2 CRP IL18 IL1A IL1B IL6 NOS3 PTGS1
